Paper: PMC9624511
Gene lists read by software from the paper's tables and supplementary files (Rummagene). Names were converted to human gene symbols, whatever the organism studied; row order is not kept.

Column: Table_5.XLSX-目标基因列表-25_common_elements_in_List_1_and_List_2_List1_DEGs_between_VPA_sensitive_and_VPA_resistance_patients_List2_significant_gene_in_the_darkred_module; Table_5.XLSX-目标基因表达改变值-Gene
Caption: RPS26P11, SF1, SIRPG, SNORA28, STMN3, THEMIS, TRAT1, ZNF683, and ZNF816 were obtained (Figure 6A, **Supplementary Table S5**)  Click here for additional data file
Genes (23): LIME1 CXCR6 RBBP6 CXCR3 ZNF816 TRAT1 CBS STMN3 CD3D THEMIS SF1 IMPA1 RPS26 ZNF683 GATA3 CDR2 LIAT1 CRYZ GZMK CD3G SIRPG ATP23 IL7R
